Source: Rummagene, which extracts columns of genes from supplementary tables. Genes are given as human symbols even where the study used another organism, and not in the table's order.

Genes (10): ATP2A1, ATP2A2, CACNA1S, CASQ1, CASQ2, JPH1, NFATC3, PPP3CA, RYR1, TRDN
Column: v1.xml-Table_1-Gene; v1.xml-Table_2-Gene

Genes (9): ATP2A1, ATP2A2, CASQ1, CASQ2, JPH1, NFATC3, QDPR, RYR1, TRDN
Column: v1.xml-Table_2-Protein

Paper: PMC3882430
